Gene lists read by software from the paper's tables and supplementary files (Rummagene). Names were converted to human gene symbols, whatever the organism studied; row order is not kept.

Genes (8): ACTG1 ATP5F1A GDI2 HMGB2 HSPA8 LITAF PKM SHMT2
Column: 12864_2025_12102_MOESM1_ESM.pdf-0-Naive

Genes (5): IFITM1 MCM5 MYC S100A8 SNX6
Column: 12864_2025_12102_MOESM1_ESM.pdf-0-Naive_1

Genes (8): CD1C DDX21 KIAA0040 NFKBID PMAIP1 PSME2 TNIP2 ZNF581
Column: 12864_2025_12102_MOESM1_ESM.pdf-0-Unswitched

Genes (9): CD1C CD27 COX6A1 DDX21 EIF5A PSME2 RHOA TNIP2 ZNF581
Column: 12864_2025_12102_MOESM1_ESM.pdf-0-Unswitched_1

Paper: PMC12502395
